Paper: PMC12355073
Gene lists read by software from the paper's tables and supplementary files (Rummagene). Names were converted to human gene symbols, whatever the organism studied; row order is not kept.

Column: mmc1.docx-0-Supplementary_table_1_Sequence_of_PCR_Primers
Genes (11): RBP7, RRM2, CYP7A1, LIPG, EPX, PLIN1, AQP7, MMP12, MMP1, FASN, CYP8B1
